Paper: PMC12695569
Source: Rummagene, which extracts columns of genes from supplementary tables. Genes are given as human symbols even where the study used another organism, and not in the table's order.

Column: Table1.xlsx-Supplementary_Table_2-Unnamed_5
Genes (8): TP63, FSHR, DCAF17, STAG3, FOXL2, LMNA, SPIDR, NOBOX
